Paper: PMC5916795
Gene lists read by software from the paper's tables and supplementary files (Rummagene). Names were converted to human gene symbols, whatever the organism studied; row order is not kept.

Column: NIHMS958987-supplement-2.xlsx-Amino_acid-Table_S2_The_gene_sets_of_the_seven_metabolic_super_pathways_surveyed_Related_to_Figure_2
Caption: metabolic super-pathways and characterized metabolic expression subtypes in 33 TCGA cancer types (9,125 samples; **Table S1**)
Genes (343): AADAT, AANAT, AASS, ACAD8, ACADSB, ACAT1, ACMSD, ADI1, ADO, AFMID, AGMAT, AGXT, AGXT2, AHCY, AIMP1, AIMP2, ALDH18A1, ALDH4A1, ALDH6A1, ALDH7A1, ALDH9A1, AMD1, AMDHD1, AMT, APIP, ARG1, ARG2, ASL, ASMT, ASNS, ASPA, ASPG, ASRGL1, ASS1, AUH, AZIN1, BBOX1, BCAT1, BCAT2, BCKDHA, BCKDHB, BCKDK, BHMT, BHMT2, CARNMT1, CARNS1, CBS, CDO1, CGA, CKB, CKM, CKMT1A, CKMT2, CNDP2, CPS1, CRYM, CSAD, CTH, DAO, DARS1, DBH, DBT, DCT, DDC, DDO, DHTKD1, DIO1, DIO2, DIO3, DLAT, DLD, DLST, DUOX1, DUOX2, EEF1E1, EEFSEC, ENOPH1, EPRS1, ETHE1, FAH, FAU, FOLH1, FTCD, GADL1, GAMT, GATM, GCAT, GCDH, GCLC, GCLM, GCSH, GLDC, GLS, GLS2, GLUD1, GLUD2, GLUL, GNMT, GOT1, GOT2, GPT, GPT2, GRHPR, GSR, GSTZ1, HAL, HAO1, HDC, HGD, HIBADH, HIBCH, HNMT, HPD, HSD17B10, IARS1, IDO1, IDO2, IL4I1, INMT, IVD, IYD, KARS1, KMO, KYAT1, KYAT3, KYNU, LARS1, LIAS, LIPT1, LIPT2, MAT1A, MCCC1, MCCC2, MRI1, MTAP, MTR, MTRR, NAALAD2, NAGS, NDUFAB1, NMRAL1, NNMT, NQO1, OAT, OAZ1, OAZ2, OAZ3, OCA2, ODC1, OGDH, OTC, PAH, PAOX, PAPSS1, PAPSS2, PCBD1, PDHA1, PDHB, PDHX, PHGDH, PIPOX, PNMT, PPM1K, PRODH, PSAT1, PSMA1, PSMA2, PSMA3, PSMA4, PSMA5, PSMA6, PSMA7, PSMA8, PSMB1, PSMB10, PSMB11, PSMB2, PSMB3, PSMB4, PSMB5, PSMB6, PSMB7, PSMB8, PSMB9, PSMC1, PSMC2, PSMC3, PSMC4, PSMC5, PSMC6, PSMD1, PSMD10, PSMD11, PSMD12, PSMD13, PSMD14, PSMD2, PSMD3, PSMD4, PSMD5, PSMD6, PSMD7, PSMD8, PSMD9, PSME1, PSME2, PSME3, PSME4, PSMF1, PSPH, PSTK, PYCR1, PYCR2, PYCR3, QDPR, RARS1, RPL10, RPL10A, RPL10L, RPL11, RPL12, RPL13, RPL13A, RPL14, RPL15, RPL17, RPL18, RPL18A, RPL19, RPL21, RPL22, RPL22L1, RPL23, RPL23A, RPL24, RPL26, RPL26L1, RPL27, RPL27A, RPL28, RPL29, RPL3, RPL30, RPL31, RPL32, RPL34, RPL35, RPL35A, RPL36, RPL36A, RPL36AL, RPL37, RPL37A, RPL38, RPL39, RPL39L, RPL3L, RPL4, RPL41, RPL5, RPL6, RPL7, RPL7A, RPL8, RPL9, RPLP0, RPLP1, RPLP2, RPS10, RPS11, RPS12, RPS13, RPS14, RPS15, RPS15A, RPS16, RPS17, RPS18, RPS19, RPS2, RPS20, RPS21, RPS23, RPS24, RPS25, RPS26, RPS27, RPS27A, RPS27L, RPS28, RPS29, RPS3, RPS3A, RPS4X, RPS4Y1, RPS4Y2, RPS5, RPS6, RPS7, RPS8, RPS9, RPSA, SAT1, SCLY, SECISBP2, SEPSECS, SERINC1, SERINC2, SERINC3, SERINC4, SERINC5, SHMT1, SLC25A10, SLC25A15, SLC25A2, SLC25A21, SLC3A2, SLC45A2, SLC5A5, SLC6A11, SLC6A12, SLC6A7, SLC6A8, SLC7A5, SMOX, SMS, SQOR, SRM, SUOX, TAT, TDO2, TH, TMLHE, TPH1, TPH2, TPO, TSHB, TST, TXNRD1, TYR, TYRP1, UBA52, UROC1

Column: NIHMS958987-supplement-2.xlsx-Carbohydrate-Table_S2_The_gene_sets_of_the_seven_metabolic_super_pathways_surveyed_Related_to_Figure_2
Caption: metabolic super-pathways and characterized metabolic expression subtypes in 33 TCGA cancer types (9,125 samples; **Table S1**)
Genes (285): AAAS, ABCC5, ACAN, ADPGK, AGL, AGRN, AKR1A1, AKR1B1, ALDH1A1, ALDOA, ALDOB, ALDOC, AMY1A, AMY2A, AMY2B, ARSB, B3GALT6, B3GAT1, B3GAT2, B3GAT3, B3GNT2, B3GNT3, B3GNT4, B3GNT7, B4GALT1, B4GALT2, B4GALT3, B4GALT4, B4GALT5, B4GALT6, B4GALT7, BCAN, BGN, BPGM, CALM1, CD44, CEMIP, CHIA, CHIT1, CHPF, CHPF2, CHST1, CHST11, CHST12, CHST13, CHST14, CHST15, CHST2, CHST3, CHST5, CHST6, CHST7, CHST9, CHSY1, CHSY3, CRYL1, CSGALNACT1, CSGALNACT2, CSPG4, CSPG5, DCN, DCXR, DDI2, DERA, DSE, DSEL, ENO1, ENO2, ENO3, EPM2A, EXT1, EXT2, FBP1, FBP2, FGF21, FMOD, G6PC1, G6PC2, G6PC3, G6PD, GAA, GALE, GALK1, GALNS, GALT, GAPDH, GAPDHS, GBE1, GCK, GCKR, GLB1, GLB1L, GLCE, GLYCTK, GNPDA1, GNPDA2, GNS, GOT1, GOT2, GPC1, GPC2, GPC3, GPC4, GPC5, GPC6, GPI, GUSB, GYG1, GYG2, GYS1, GYS2, HAS1, HAS2, HAS3, HEXA, HEXB, HGSNAT, HK1, HK2, HK3, HMMR, HPSE, HPSE2, HS2ST1, HS3ST1, HS3ST2, HS3ST3A1, HS3ST3B1, HS3ST4, HS3ST5, HS3ST6, HS6ST1, HS6ST2, HS6ST3, HSPG2, HYAL1, HYAL2, HYAL3, IDS, IDUA, KERA, KHK, LALBA, LCT, LUM, LYVE1, MAN2B1, MAN2B2, MAN2C1, MANBA, MDH1, MDH2, MGAM, NAGLU, NCAN, NDST1, NDST2, NDST3, NDST4, NHLRC1, NUP107, NUP133, NUP153, NUP155, NUP160, NUP188, NUP205, NUP210, NUP214, NUP35, NUP37, NUP42, NUP43, NUP50, NUP54, NUP58, NUP62, NUP85, NUP88, NUP93, NUP98, OGN, OMD, PAPSS1, PAPSS2, PC, PCK1, PCK2, PFKFB1, PFKFB2, PFKFB3, PFKFB4, PFKL, PFKM, PFKP, PGAM1, PGAM2, PGD, PGK1, PGK2, PGLS, PGM1, PGM2, PHKA1, PHKA2, PHKB, PHKG1, PHKG2, PKLR, POM121, POM121C, PPP1R3C, PPP2CA, PPP2CB, PPP2R1A, PPP2R1B, PPP2R5D, PRELP, PRKACA, PRKACB, PRKACG, PRPS1, PRPS1L1, PRPS2, PYGB, PYGL, PYGM, RAE1, RANBP2, RPE, RPIA, RPS27A, SDC1, SDC2, SDC3, SDC4, SEH1L, SGSH, SI, SLC25A1, SLC25A10, SLC25A11, SLC25A12, SLC25A13, SLC26A1, SLC26A2, SLC2A1, SLC2A14, SLC2A2, SLC2A3, SLC2A4, SLC2A5, SLC35B2, SLC35B3, SLC35D2, SLC37A4, SLC45A3, SLC5A1, SLC5A10, SLC5A2, SLC5A3, SLC5A4, SLC5A9, SLC9A1, SORD, ST3GAL1, ST3GAL2, ST3GAL3, ST3GAL4, ST3GAL6, STAB2, TALDO1, TKT, TPI1, TPR, TREH, UBA52, UBB, UBC, UGP2, UST, VCAN, XYLB, XYLT1, XYLT2

Column: NIHMS958987-supplement-2.xlsx-Energy-Table_S2_The_gene_sets_of_the_seven_metabolic_super_pathways_surveyed_Related_to_Figure_2
Caption: metabolic super-pathways and characterized metabolic expression subtypes in 33 TCGA cancer types (9,125 samples; **Table S1**)
Genes (110): ABCC8, ACACA, ACACB, ACLY, ADCY1, ADCY2, ADCY3, ADCY4, ADCY5, ADCY6, ADCY7, ADCY8, ADCY9, ADIPOQ, ADIPOR1, ADIPOR2, ADRA2A, ADRA2C, AGPAT1, AHCYL1, AKAP5, ARL2, ARL2BP, CACNA1A, CACNA1C, CACNA1D, CACNA1E, CACNA2D2, CACNB2, CACNB3, CHRM3, FASN, FFAR1, GCG, GCGR, GLP1R, GNA11, GNA14, GNA15, GNAI1, GNAI2, GNAQ, GNAS, GNB1, GNB2, GNB3, GNB4, GNB5, GNG10, GNG11, GNG12, GNG13, GNG2, GNG3, GNG4, GNG5, GNG7, GNG8, GNGT1, GNGT2, INS, IQGAP1, ITPR1, ITPR2, ITPR3, KCNB1, KCNC2, KCNG2, KCNJ11, KCNS3, MARCKS, MLX, MLXIPL, PFKFB1, PKLR, PLCB1, PLCB2, PLCB3, PPP2CA, PPP2CB, PPP2R1A, PPP2R1B, PPP2R5D, PRKAA2, PRKAB2, PRKACA, PRKACB, PRKACG, PRKAG2, PRKAR1A, PRKAR1B, PRKAR2A, PRKAR2B, PRKCA, RAP1A, RAPGEF3, RAPGEF4, SLC25A4, SLC25A5, SLC25A6, SLC2A1, SLC2A2, SNAP25, STK11, STX1A, STXBP1, SYT5, TALDO1, TKT, VAMP2

Column: NIHMS958987-supplement-2.xlsx-Lipid-Table_S2_The_gene_sets_of_the_seven_metabolic_super_pathways_surveyed_Related_to_Figure_2
Caption: metabolic super-pathways and characterized metabolic expression subtypes in 33 TCGA cancer types (9,125 samples; **Table S1**)
Genes (764): A2M, AACS, ABCA1, ABCB11, ABCB4, ABCC1, ABCC3, ABCD1, ABCG1, ABCG5, ABCG8, ABHD3, ABHD4, ABHD5, ACAA1, ACAA2, ACACA, ACACB, ACAD10, ACAD11, ACADL, ACADM, ACADS, ACADVL, ACAT1, ACAT2, ACBD4, ACBD5, ACBD6, ACBD7, ACER1, ACER2, ACER3, ACHE, ACLY, ACOT1, ACOT11, ACOT12, ACOT13, ACOT2, ACOT4, ACOT6, ACOT7, ACOT8, ACOT9, ACOX1, ACOX2, ACOX3, ACOXL, ACP6, ACSBG1, ACSBG2, ACSF2, ACSF3, ACSL1, ACSL3, ACSL4, ACSL5, ACSL6, ACSM3, ACSM6, ACSS3, AGK, AGPAT1, AGPAT2, AGPAT3, AGPAT4, AGPAT5, AGPS, AGT, AHR, AHRR, AKR1B1, AKR1B15, AKR1C1, AKR1C2, AKR1C3, AKR1C4, AKR1D1, ALAS1, ALB, ALDH3A2, ALDH3B1, ALDH3B2, ALDH7A1, ALOX12, ALOX12B, ALOX15, ALOX15B, ALOX5, ALOX5AP, ALPI, AMACR, AMN, ANGPTL3, ANGPTL4, ANKRD1, AP2A1, AP2A2, AP2B1, AP2M1, AP2S1, APOA1, APOA2, APOA4, APOA5, APOB, APOC1, APOC2, APOC3, APOC4, APOE, APOF, ARF1, ARF3, ARNT, ARNT2, ARSA, ARSB, ARSD, ARSF, ARSG, ARSH, ARSI, ARSJ, ARSK, ARSL, ARV1, ASAH1, ASAH2, AWAT1, AWAT2, B3GALNT1, B4GALNT1, BAAT, BCHE, BDH1, BDH2, BHMT, BMAL1, BMP1, BMX, CARM1, CAV1, CBR1, CBR4, CCN2, CCNC, CD36, CDIPT, CDK19, CDK8, CDS1, CDS2, CEL, CEPT1, CERK, CERT1, CES3, CETP, CGA, CH25H, CHAT, CHD9, CHDH, CHKA, CHKB, CHPT1, CIDEA, CIDEC, CLOCK, CLPS, CLTA, CLTC, COQ2, COQ3, COQ5, COQ6, COQ7, COQ9, CPNE1, CPNE3, CPNE6, CPNE7, CPT1A, CPT1B, CPT2, CPTP, CRAT, CREB3L3, CREBBP, CRLS1, CROT, CSNK1G2, CSNK2A1, CSNK2A2, CSNK2B, CTSA, CUBN, CYP11A1, CYP11B1, CYP11B2, CYP17A1, CYP19A1, CYP1A1, CYP1A2, CYP1B1, CYP21A2, CYP27A1, CYP2C19, CYP2C8, CYP2C9, CYP2J2, CYP2U1, CYP39A1, CYP46A1, CYP4A11, CYP4A22, CYP4B1, CYP4F11, CYP4F2, CYP4F22, CYP4F3, CYP51A1, CYP7A1, CYP7B1, CYP8B1, DAB1, DBI, DDHD1, DDHD2, DECR1, DECR2, DEGS1, DEGS2, DGAT1, DGAT2, DGAT2L6, DHCR24, DHCR7, DMGDH, DPEP1, DPEP2, DPEP3, EBP, ECHS1, EHHADH, ELOVL1, ELOVL2, ELOVL3, ELOVL4, ELOVL5, ELOVL6, ELOVL7, ENPP6, ENPP7, EP300, EPHX2, ESRRA, ESYT1, ESYT2, ESYT3, ETNK1, ETNK2, FAAH, FAAH2, FABP1, FABP12, FABP2, FABP3, FABP4, FABP5, FABP6, FABP7, FABP9, FADS1, FADS2, FAM120B, FAR1, FAR2, FASN, FDFT1, FDPS, FDX1, FDXR, FGF21, FHL2, FIG4, FITM1, FITM2, FURIN, FYN, G0S2, GALC, GBA1, GBA2, GDE1, GDPD1, GDPD3, GDPD5, GGPS1, GGT1, GGT5, GK, GK2, GLA, GLB1, GLB1L, GLIPR1, GLTP, GM2A, GNPAT, GPAM, GPAT2, GPAT4, GPCPD1, GPD1, GPD1L, GPD2, GPIHBP1, GPX1, GPX2, GPX4, GRHL1, HACD1, HACD2, HACD3, HACD4, HACL1, HADH, HADHA, HADHB, HAO2, HDAC3, HDLBP, HEXA, HEXB, HMGCL, HMGCLL1, HMGCR, HMGCS1, HMGCS2, HPGD, HPGDS, HSD11B1, HSD11B2, HSD17B1, HSD17B11, HSD17B12, HSD17B13, HSD17B14, HSD17B2, HSD17B3, HSD17B4, HSD17B7, HSD17B8, HSD3B1, HSD3B2, HSD3B7, IDH1, IDI1, IDI2, INPP4A, INPP4B, INPP5D, INPP5E, INPP5F, INPP5J, INPP5K, INPPL1, INSIG1, INSIG2, KDSR, KPNB1, LBR, LCAT, LCLAT1, LDLR, LDLRAP1, LHB, LIPA, LIPC, LIPE, LIPF, LIPG, LIPH, LIPI, LIPJ, LIPK, LIPM, LIPN, LMF1, LMF2, LPA, LPCAT1, LPCAT2, LPCAT3, LPCAT4, LPGAT1, LPIN1, LPIN2, LPIN3, LPL, LSR, LSS, LTA4H, LTC4S, MAPKAPK2, MBOAT1, MBOAT2, MBOAT7, MBTPS1, MBTPS2, MCAT, MCEE, ME1, MED1, MED10, MED11, MED12, MED13, MED13L, MED14, MED15, MED16, MED17, MED18, MED19, MED20, MED21, MED22, MED23, MED24, MED25, MED26, MED27, MED28, MED29, MED30, MED31, MED4, MED6, MED7, MED8, MED9, MFSD2A, MGLL, MID1IP1, MLYCD, MMAA, MMUT, MOGAT1, MOGAT2, MOGAT3, MTF1, MTM1, MTMR1, MTMR14, MTMR2, MTMR3, MTMR4, MTMR6, MTMR7, MTTP, MVD, MVK, MYLIP, NCEH1, NCOA1, NCOA2, NCOA3, NCOA6, NCOR1, NCOR2, NDUFAB1, NEU1, NEU2, NEU3, NEU4, NFYA, NFYB, NFYC, NPAS2, NPC1, NPC1L1, NPC2, NR1D1, NR1H2, NR1H3, NR1H4, NRF1, NSDHL, NUDT19, NUDT7, OCRL, OLAH, ORMDL1, ORMDL2, ORMDL3, OSBP, OSBPL10, OSBPL1A, OSBPL2, OSBPL3, OSBPL5, OSBPL6, OSBPL7, OSBPL8, OSBPL9, OXCT1, P4HB, PCCA, PCCB, PCSK5, PCSK6, PCSK9, PCTP, PCYT1A, PCYT1B, PCYT2, PDSS1, PDSS2, PECR, PEMT, PEX11A, PGS1, PHOSPHO1, PHYH, PI4K2A, PI4K2B, PI4KA, PI4KB, PIK3C2A, PIK3C2B, PIK3C2G, PIK3C3, PIK3CA, PIK3CB, PIK3CD, PIK3CG, PIK3R1, PIK3R2, PIK3R3, PIK3R4, PIK3R5, PIK3R6, PIKFYVE, PIP4K2A, PIP4K2B, PIP4K2C, PIP4P1, PIP5K1A, PIP5K1B, PIP5K1C, PISD, PITPNB, PITPNM1, PITPNM2, PITPNM3, PLA1A, PLA2G10, PLA2G12A, PLA2G1B, PLA2G2A, PLA2G2D, PLA2G2E, PLA2G2F, PLA2G3, PLA2G4A, PLA2G4C, PLA2G4D, PLA2G4E, PLA2G4F, PLA2G5, PLA2G6, PLA2R1, PLAAT1, PLAAT2, PLAAT3, PLAAT4, PLAAT5, PLB1, PLBD1, PLD1, PLD2, PLD3, PLD4, PLD6, PLEKHA1, PLEKHA2, PLEKHA3, PLEKHA4, PLEKHA5, PLEKHA6, PLEKHA8, PLIN1, PLIN2, PLIN3, PLTP, PMVK, PNLIP, PNLIPRP1, PNLIPRP3, PNPLA2, PNPLA3, PNPLA4, PNPLA5, PNPLA6, PNPLA7, PNPLA8, POMC, PON1, PON2, PON3, PPARA, PPARD, PPARG, PPARGC1A, PPARGC1B, PPM1L, PPP1CA, PPP1CB, PPP1CC, PPT1, PPT2, PRKAA2, PRKAB2, PRKACA, PRKACB, PRKACG, PRKAG2, PRKD1, PRKD2, PRKD3, PSAP, PTDSS1, PTDSS2, PTEN, PTGDS, PTGES, PTGES2, PTGES3, PTGIS, PTGR1, PTGR2, PTGS1, PTGS2, PTPMT1, PTPN13, RAB14, RAB4A, RAB5A, RAN, RELN, RGL1, RORA, RUFY1, RXRA, SACM1L, SAR1B, SARDH, SCAP, SCARB1, SCD, SCD5, SCP2, SEC23A, SEC24A, SEC24B, SEC24C, SEC24D, SELENOI, SGMS1, SGMS2, SGPL1, SGPP1, SGPP2, SH3KBP1, SIN3A, SIN3B, SLC10A1, SLC10A2, SLC25A1, SLC25A17, SLC25A20, SLC27A1, SLC27A2, SLC27A3, SLC27A5, SLC44A1, SLC44A2, SLC44A3, SLC44A4, SLC44A5, SLCO1A2, SLCO1B1, SLCO1B3, SMARCD3, SMPD1, SMPD2, SMPD3, SMPD4, SOAT1, SOAT2, SP1, SPHK1, SPHK2, SPTLC1, SPTLC2, SPTLC3, SQLE, SRD5A1, SRD5A3, SREBF1, SREBF2, STAR, STARD10, STARD3, STARD3NL, STARD4, STARD5, STARD6, STARD7, STS, SULT2A1, SUMF1, SUMF2, SYNJ1, SYNJ2, TBL1X, TBL1XR1, TBXAS1, TEAD1, TEAD2, TEAD3, TEAD4, TECR, TECRL, TGS1, THEM4, THEM5, THRAP3, THRSP, TIAM2, TIPE1, TIPE2, TIPE3, TM7SF2, TMEM86B, TNFAIP8, TNFRSF21, TPTE, TPTE2, TRIB3, TXNRD1, UGCG, UGT8, VAC14, VAPA, VAPB, VLDLR, WWTR1, YAP1, ZDHHC8

Column: NIHMS958987-supplement-2.xlsx-Nucleotide-Table_S2_The_gene_sets_of_the_seven_metabolic_super_pathways_surveyed_Related_to_Figure_2
Caption: metabolic super-pathways and characterized metabolic expression subtypes in 33 TCGA cancer types (9,125 samples; **Table S1**)
Genes (90): ADA, ADK, ADSL, ADSS1, ADSS2, AGXT2, AK1, AK2, AK5, AK7, AMPD1, AMPD2, AMPD3, APRT, ATIC, CAD, CAT, CDA, CMPK1, CTPS2, DCK, DCTD, DCTPP1, DDX31, DGUOK, DHODH, DPYD, DPYS, DTYMK, DUT, ENTPD1, ENTPD2, ENTPD3, ENTPD4, ENTPD5, ENTPD6, ENTPD7, ENTPD8, GART, GDA, GLRX, GMPR, GMPR2, GMPS, GPX1, GSR, GUK1, HPRT1, IMPDH1, IMPDH2, ITPA, LHPP, MAPDA, NME1, NME2, NME4, NT5C, NT5C1A, NT5C1B, NT5C2, NT5E, NT5M, NUDT1, NUDT13, NUDT15, NUDT16, NUDT18, NUDT5, NUDT9, PAICS, PFAS, PNP, POMP, PPAT, RRM1, RRM2, RRM2B, TK1, TK2, TXN, TXNRD1, TYMP, TYMS, UCK1, UCK2, UMPS, UPB1, UPP1, UPP2, XDH

Column: NIHMS958987-supplement-2.xlsx-TCA_cycle-Table_S2_The_gene_sets_of_the_seven_metabolic_super_pathways_surveyed_Related_to_Figure_2
Caption: metabolic super-pathways and characterized metabolic expression subtypes in 33 TCGA cancer types (9,125 samples; **Table S1**)
Genes (148): ACAD9, ACO2, ADHFE1, ATP5F1A, ATP5F1B, ATP5F1C, ATP5F1D, ATP5F1E, ATP5MC1, ATP5MC2, ATP5MC3, ATP5ME, ATP5MF, ATP5MG, ATP5PB, ATP5PD, ATP5PF, ATP5PO, BSG, COQ10A, COQ10B, COX11, COX16, COX18, COX19, COX4I1, COX5A, COX5B, COX6A1, COX6B1, COX6C, COX7A2L, COX7B, COX7C, COX8A, COXFA4, CS, CYC1, CYCS, D2HGDH, DLAT, DLD, DLST, DMAC2L, ECSIT, ETFA, ETFB, ETFDH, FH, GLO1, HAGH, IDH2, IDH3A, IDH3B, IDH3G, L2HGDH, LDHA, LDHAL6A, LDHAL6B, LDHB, LDHC, LRPPRC, MDH2, NDUFA1, NDUFA10, NDUFA11, NDUFA12, NDUFA13, NDUFA2, NDUFA3, NDUFA5, NDUFA6, NDUFA7, NDUFA8, NDUFA9, NDUFAB1, NDUFAF1, NDUFAF2, NDUFAF3, NDUFAF4, NDUFB1, NDUFB10, NDUFB11, NDUFB2, NDUFB3, NDUFB4, NDUFB5, NDUFB6, NDUFB7, NDUFB8, NDUFB9, NDUFC1, NDUFC2, NDUFS1, NDUFS2, NDUFS3, NDUFS4, NDUFS5, NDUFS6, NDUFS7, NDUFS8, NDUFV1, NDUFV2, NDUFV3, NNT, NUBPL, OGDH, PDHA1, PDHB, PDHX, PDK1, PDK2, PDK3, PDK4, PDP1, PDP2, PDPR, PPARD, RXRA, SCO1, SCO2, SDHA, SDHB, SDHC, SDHD, SLC16A1, SLC16A3, SLC16A8, SLC25A14, SLC25A27, SUCLA2, SUCLG1, SUCLG2, SURF1, TACO1, TMEM126B, TRAP1, UCP1, UCP2, UCP3, UQCR10, UQCR11, UQCRB, UQCRC1, UQCRC2, UQCRFS1, UQCRH, UQCRQ

Column: NIHMS958987-supplement-2.xlsx-Vitamin_cofactor-Table_S2_The_gene_sets_of_the_seven_metabolic_super_pathways_surveyed_Related_to_Figure_2
Caption: metabolic super-pathways and characterized metabolic expression subtypes in 33 TCGA cancer types (9,125 samples; **Table S1**)
Genes (167): AASDHPPT, ABCC1, ABCD4, ACACA, ACACB, ACP5, AGRN, AKR1B10, AKR1C1, AKR1C3, AKR1C4, ALDH1L1, ALDH1L2, AMN, AOX1, APOA1, APOA2, APOA4, APOB, APOC2, APOC3, APOE, APOM, BCO1, BCO2, BST1, BTD, CD320, CD38, CLPS, COASY, CTRB1, CTRB2, CTRC, CUBN, CYB5A, CYB5R3, CYP24A1, CYP27B1, CYP2R1, CYP8B1, DHFR, DHFR2, ENPP1, ENPP2, ENPP3, FASN, FLAD1, FOLR2, FPGS, GC, GPC1, GPC2, GPC3, GPC4, GPC5, GPC6, GPHN, GPIHBP1, GSTO1, GSTO2, HLCS, HSPG2, LDLR, LGMN, LMBRD1, LPL, LRAT, LRP1, LRP10, LRP12, LRP2, LRP8, MCCC1, MCCC2, MMAA, MMAB, MMACHC, MMADHC, MMUT, MOCOS, MOCS1, MOCS2, MOCS3, MTHFD1, MTHFD1L, MTHFD2, MTHFD2L, MTHFR, MTHFS, MTR, MTRR, NADK, NADSYN1, NAMPT, NAPRT, NAXD, NAXE, NFS1, NMNAT1, NMNAT2, NMNAT3, NNMT, NT5E, NUDT12, PANK1, PANK2, PANK3, PANK4, PARP10, PARP14, PARP16, PARP4, PARP6, PARP8, PARP9, PC, PCCA, PCCB, PDXK, PDZD11, PLB1, PNLIP, PNPO, PPCDC, PPCS, PRSS1, PRSS3, PTGIS, PTGS2, QPRT, RBP1, RBP2, RBP4, RDH11, RFK, RFT1, SDC1, SDC2, SDC3, SDC4, SHMT1, SHMT2, SLC19A1, SLC19A2, SLC19A3, SLC22A13, SLC23A1, SLC23A2, SLC25A16, SLC25A19, SLC25A32, SLC2A1, SLC2A3, SLC46A1, SLC5A6, SLC5A8, TCN1, TCN2, THTPA, TPK1, TTR, UBIAD1, VKORC1, VKORC1L1, VNN1, VNN2
